Paper: PMC11164831
Source: Rummagene, which extracts columns of genes from supplementary tables. Genes are given as human symbols even where the study used another organism, and not in the table's order.

Column: btae346_supplementary_data.pdf-5-Unnamed_3
Genes (20): ADRA1D ADRA2B CHRM2 CHRM4 CHRM5 CHRNA2 DRD2 GRIN2B GRIN3A HTR1A HTR1B HTR1F HTR2B HTR2C KCNH2 NT5C2 OPRD1 SLC6A3 SLC6A4 TOP2A
